Source: Rummagene, which extracts columns of genes from supplementary tables. Genes are given as human symbols even where the study used another organism, and not in the table's order.

Genes (1851): AASDH, AASDHPPT, ABCA1, ABCA2, ABCD3, ABCE1, ABHD12B, ABHD13, ABHD16A, ABHD17B, ABHD18, ABHD2, ABHD5, ABLIM1, ABRAXAS1, ABTB2, ACAP2, ACBD5, ACER2, ACO2, ACTR2, ACVR1, ACVR1B, ACVR2A, ADAM10, ADAM17, ADAMTSL3, ADAT1, ADD3, ADGRG6, AEBP2, AFDN, AFF1, AFG2A, AFG3L2, AGK, AGO3, AGO4, AGPAT5, AGPS, AHCYL1, AHCYL2, AHI1, AHNAK, AIRIM, AJUBA, AK7, AKAP11, AKAP13, AKAP6, AKAP9, AKIRIN1, ALG10B, ALG11, ALG12, ALG2, ALS2, AMIGO1, AMMECR1, AMN1, ANKEF1, ANKFY1, ANKIB1, ANKMY2, ANKRA2, ANKRD11, ANKRD12, ANKRD13C, ANKRD17, ANKRD28, ANKRD42, ANKRD50, ANKS1A, ANO6, AP1AR, AP1G1, AP3M1, AP4E1, AP5M1, APAF1, APBB2, APC, APC2, APLF, APLP2, APOOL, APPBP2, APPL1, APPL2, AQR, ARB2A, ARCN1, AREL1, ARFGAP3, ARFGEF2, ARFIP1, ARHGAP12, ARHGAP21, ARHGAP26, ARHGAP29, ARHGAP32, ARHGAP42, ARHGAP5, ARHGEF12, ARHGEF18, ARHGEF7, ARHGEF9, ARID1A, ARID1B, ARID4A, ARIH1, ARL13B, ARL2BP, ARL5A, ARL5B, ARMCX5, ARNT, ARPP19, ARRDC3, ARSK, AS3MT, ASAP2, ASB7, ASCC3, ASH2L, ASXL2, ATAD1, ATAD2B, ATE1, ATF1, ATF2, ATF7, ATG14, ATG2B, ATL2, ATL3, ATM, ATMIN, ATOSA, ATP11A, ATP11B, ATP11C, ATP13A3, ATP2A2, ATP2C1, ATP6V0C, ATP6V1A, ATP7B, ATP8B1, ATP9B, ATR, ATRN, ATRX, ATXN1, ATXN1L, ATXN7, ATXN7L3B, AVIL, AZI2, B3GALNT2, B3GALT9, B3GLCT, BACE1, BACH1, BAG4, BAHD1, BAZ1B, BAZ2B, BBS10, BBS2, BBS4, BBS9, BBX, BCKDHA, BCL2L11, BCL2L2, BCL6, BCL9L, BCOR, BDP1, BECN1, BEND7, BHLHA15, BICRAL, BIRC2, BIRC6, BIVM, BLTP1, BLTP3B, BMAL1, BMI1, BMPR2, BNIP2, BOD1L1, BPTF, BRAF, BRCC3, BRD1, BRD10, BRD2, BRD3, BRF2, BRPF3, BRWD1, BRWD3, BSCL2, BTAF1, BTBD7, BTRC, BZW1, C10orf67, C11orf58, C1GALT1, C1QL3, C1orf226, C2orf69, C5orf15, C5orf22, C5orf24, C9orf72, CACNB2, CADPS2, CALCOCO1, CALD1, CAMK2D, CAMKK2, CAMSAP1, CAND1, CANX, CAPN3, CAPN7, CAPS2, CARF, CARM1, CARNMT1, CASD1, CASK, CASP8AP2, CAST, CASTOR2, CASZ1, CBLL1, CCDC117, CCDC121, CCDC122, CCDC126, CCDC144A, CCDC158, CCDC171, CCDC186, CCDC47, CCDC50, CCDC82, CCDC85C, CCDC87, CCDC91, CCNB3, CCNK, CCNL1, CCNT2, CCNYL1, CCP110, CCSER2, CDC42BPA, CDC42BPB, CDC5L, CDC73, CDK12, CDK13, CDK14, CDK17, CDK8, CDKL5, CDKN2AIP, CDON, CEBPZ, CELSR2, CEMIP2, CENPC, CEP104, CEP120, CEP44, CEP57, CEP70, CEP76, CEPT1, CERS2, CERT1, CFAP20DC, CFAP263, CFAP418, CFAP69, CFAP91, CFAP97, CHAC2, CHAMP1, CHD1, CHD2, CHD6, CHD9, CHERP, CHM, CHMP1B, CHMP2B, CHMP5, CHUK, CHURC1, CIPC, CLASP1, CLASP2, CLCC1, CLCN3, CLCN4, CLCN6, CLDN16, CLDND1, CLINT1, CLIP1, CLK4, CLOCK, CLTC, CMTR1, CMTR2, CNEP1R1, CNN3, CNOT1, CNOT7, COG3, COG5, COG6, COMMD10, COPB1, COX11, CPEB2, CPEB4, CPNE8, CPOX, CREBBP, CREBL2, CREBRF, CREBZF, CRKL, CRY1, CRYBG3, CSDE1, CSGALNACT2, CSNK1A1, CSNK1G3, CSTF2T, CTBS, CTNNB1, CTNND1, CTR9, CUL3, CUL4A, CUL5, CWC22, CWF19L2, CYB561A3, CYB5D1, CYB5R4, CYP27C1, CYP2U1, CYP51A1, DAAM2, DAG1, DARS1, DCAF10, DCAF12, DCAF17, DCAF5, DCBLD2, DCLRE1A, DCP1A, DCT, DCTN4, DCUN1D1, DCUN1D4, DDHD2, DDX18, DDX21, DDX3X, DDX5, DENND11, DENND1C, DENND2B, DENND4A, DENND4C, DENND5B, DET1, DHFR, DHFR2, DHX15, DHX29, DHX36, DHX38, DHX40, DIABLO, DIAPH2, DICER1, DIP2B, DIPK2A, DIS3, DIS3L, DIXDC1, DLAT, DLG1, DMD, DMXL1, DNAAF2, DNAH11, DNAJB14, DNAJB4, DNAJC11, DNAJC13, DNAJC14, DNAJC24, DNAJC27, DNAJC3, DNASE1L1, DOCK1, DOCK4, DOCK5, DOCK7, DOCK9, DOP1A, DOP1B, DPH1, DPY19L1, DPYD, DSP, DST, DTWD2, DUSP19, DYNC1I2, DYNC1LI2, DYNC2I1, DYRK1A, EAF1, EBLN2, ECPAS, EDAR, EDC4, EDEM1, EEA1, EEF1AKMT3, EEF2K, EFCAB13, EFCAB14, EFL1, EGFR, EHBP1, EHMT1, EIF1AX, EIF2AK2, EIF2AK3, EIF2AK4, EIF3A, EIF3C, EIF3L, EIF4A2, EIF4E, EIF4G2, EIF4G3, ELF1, ELF2, ELK1, ELMO2, ELOVL5, EML4, EML5, EMSY, ENAM, ENOX2, ENPP4, ENTPD4, ENTPD7, EP300, EPB41, EPB41L5, EPC2, EPG5, EPM2AIP1, EPS15, EPS8, ERAP1, ERBIN, ERC1, ERCC4, ERCC6, ERCC6L2, ERF, ERI2, ERLEC1, ERLIN2, ERN1, ESF1, ESYT2, ETNK1, ETV1, EVI5, EXD2, EXOC2, EXOC5, EXOC7, FAM107B, FAM114A2, FAM120C, FAM133B, FAM135A, FAM13B, FAM13C, FAM149B1, FAM161A, FAM161B, FAM199X, FAM221A, FAM76B, FAN1, FARP1, FARP2, FASTKD5, FAT1, FBH1, FBXL14, FBXL17, FBXL20, FBXL3, FBXO11, FBXO28, FBXO3, FBXO30, FBXO34, FBXO36, FBXO38, FBXO8, FBXW11, FBXW2, FCF1, FCHO2, FEM1A, FEM1B, FEM1C, FER, FERMT2, FGD4, FHIP2A, FKBP14, FKBP5, FKTN, FLG, FLNB, FMR1, FN1, FNDC3A, FNDC3B, FNIP1, FNIP2, FOXJ2, FOXJ3, FOXN2, FOXO3, FOXO4, FPGT, FRK, FRMD4B, FRRS1, FRS2, FRY, FRYL, FTO, FUBP3, FYCO1, FYTTD1, FZD5, G3BP1, G3BP2, GAB1, GABPA, GALK2, GALNT1, GALNT11, GALNT4, GANC, GARNL3, GARRE1, GART, GATA4, GBE1, GBF1, GCC2, GCLM, GCNT4, GDAP2, GEMIN5, GFM1, GFPT1, GLCCI1, GLCE, GLUD2, GLYR1, GMCL1, GMFB, GNA13, GNAQ, GNG10, GNL3L, GOLGA1, GOLGA2, GOLGA4, GOLGA5, GOLGA6A, GOLGA6B, GOLGA8M, GOLGA8N, GOLGB1, GOLIM4, GOLM2, GOLPH3, GPALPP1, GPATCH2L, GPATCH8, GPBP1L1, GPR146, GPR17, GPR37, GPR75, GPRASP2, GPRASP3, GRAMD2B, GRHL1, GSAP, GSE1, GTF2A1, GTF2H2C, GTF2H3, GTF2I, GTF3C4, GUCA1B, GXYLT1, HACD2, HACE1, HBP1, HCFC2, HDHD2, HEATR5A, HEATR5B, HECTD1, HELZ, HERC1, HERC2, HERC3, HERC4, HFE, HGSNAT, HIP1, HIPK1, HIPK2, HIPK3, HIVEP1, HIVEP2, HLCS, HMG20A, HNF1A, HNF4G, HNRNPF, HNRNPH2, HOOK1, HP1BP3, HPS5, HS2ST1, HSPA13, HSPA4L, HTATSF1, HUWE1, HYCC1, HYCC2, HYOU1, ICE1, ICE2, IDE, IDH3A, IFT70A, IFT70B, IFT74, IGF2R, IKBKG, IKZF5, IL1R1, IL6ST, ILK, IMPACT, INHBC, INIP, INO80D, INPP5B, INTS2, INTS6, INVS, IPMK, IPO7, IPO8, IPPK, IRAK2, IREB2, IRF2, ISM1, ITCH, ITFG1, ITGB1, ITGB3, ITPRID2, ITPRIPL2, ITSN1, ITSN2, JADE3, JAK1, JKAMP, JMJD1C, JMY, KALRN, KANK1, KANSL1L, KAT2B, KAT5, KAT6A, KAT6B, KATNAL1, KBTBD4, KBTBD7, KCNT2, KCTD18, KCTD20, KCTD9, KDM1B, KDM2A, KDM2B, KDM4A, KDM5A, KDM6A, KDM7A, KHNYN, KIAA0232, KIAA0586, KIAA0825, KIAA1143, KIAA1958, KIDINS220, KIF13A, KIF13B, KIF16B, KIF1B, KIF21A, KIF3B, KIFBP, KLF11, KLF13, KLF3, KLF6, KLHDC1, KLHDC2, KLHDC7A, KLHL11, KLHL13, KLHL15, KLHL2, KLHL24, KLHL27, KLHL28, KLHL34, KLHL7, KLHL8, KLHL9, KLLN, KMT2C, KMT2E, KMT5B, KPNA1, KPNA3, KPNA6, KRABD5, KRAS, KRCC1, KRIT1, KTN1, L2HGDH, L3MBTL4, LAMTOR3, LANCL1, LARGE1, LARP1B, LARP7, LARS2, LATS1, LATS2, LCMT2, LDAH, LDLR, LEMD3, LEPROT, LGR4, LHX9, LIG4, LIMD1, LIMS1, LIN52, LIN54, LMAN1, LMBR1, LMBRD2, LMLN, LMO7, LMTK2, LNPEP, LNPK, LNX1, LNX2, LONRF3, LPCAT3, LPP, LRBA, LRCH1, LRCH4, LRIF1, LRIG1, LRP6, LRPPRC, LRRC31, LRRC40, LRRC58, LRRC8A, LRRC8E, LRRCC1, LRRFIP1, LRRIQ3, LRRK2, LTB4R, LTB4R2, LTN1, LYSMD3, LYST, LZTFL1, M6PR, MACF1, MAFK, MAGI1, MAGI3, MAGT1, MAK16, MALT1, MAML3, MAN1A2, MAN2A1, MAN2A2, MAN2C1, MANEA, MAP2K1, MAP3K14, MAP3K2, MAP3K21, MAP3K3, MAP4K5, MAPK1, MAPK14, MAPK6, MAPK8, MARCHF5, MARCHF6, MARCHF7, MARF1, MARS2, MAT2A, MATCAP2, MATR3, MBD5, MBIP, MBLAC2, MBNL1, MBNL2, MBOAT1, MBTD1, MBTPS1, MBTPS2, MCFD2, MCM3AP, MCM9, MCMBP, MDM2, MED1, MED13, MED13L, MED14, MED17, MED21, MED23, MEF2A, MEGF9, MEI4, METAP1, METTL14, MFAP3, MFSD1, MFSD8, MGAT2, MGRN1, MIB1, MICAL3, MICU2, MICU3, MID2, MIDEAS, MIEF1, MIER1, MIER3, MIGA1, MIMS1, MINDY2, MINDY3, MIOS, MKLN1, MLLT10, MOB1A, MOB1B, MON2, MORC3, MORF4L2, MOSPD2, MPHOSPH8, MPHOSPH9, MPPE1, MPZL2, MRI1, MRTFB, MTAP, MTF1, MTM1, MTMR1, MTMR12, MTMR6, MTOR, MTPN, MTRF1, MTRR, MTUS1, MTX3, MYCBP2, MYLK, MYLK4, MYO18A, MYO5B, MYO9A, MYSM1, N4BP2, N4BP2L2, NAA15, NAA30, NAA35, NAB1, NAF1, NAPEPLD, NARS1, NATD1, NAV2, NBEAL1, NBPF1, NBPF10, NBPF12, NBPF26, NBPF3, NBPF9, NCK1, NCKAP1, NCOA1, NCOA4, NDEL1, NDFIP2, NDUFS1, NECAP1, NECTIN3, NEDD4, NEK1, NEK4, NEK7, NEK9, NEMF, NET1, NF1, NFAT5, NFATC3, NFE2L1, NFE2L2, NGRN, NHEJ1, NHLRC2, NHLRC3, NID1, NIPA1, NIPA2, NIPAL1, NIPBL, NNAT, NNT, NOAZFP, NOC3L, NOLC1, NOM1, NOMO3, NOS1AP, NOTCH2, NPAT, NPTN, NR1D2, NR2C2, NR3C1, NR3C2, NRIP1, NSD3, NT5C2, NTN3, NUDT21, NUFIP2, NUMA1, NUMB, NUP153, NUP160, NUP54, NUP58, NUP98, NUTM2D, NXT2, OCLN, OGDH, ONECUT1, OPA1, OPN3, OR2A7, OSBP, OSBPL11, OSBPL8, OTUD4, OXR1, OXSR1, P2RX7, PABIR1, PABIR3, PACSIN2, PADI1, PAIP1, PAK2, PALM2AKAP2, PALS1, PAN2, PANK3, PAQR3, PARP3, PARP4, PATJ, PATL1, PAWR, PBRM1, PCBP1, PCDHGA2, PCDHGA3, PCDHGA9, PCDHGB2, PCDHGB3, PCDHGB4, PCDHGB5, PCF11, PCM1, PCMTD2, PCNX1, PCNX4, PCSK6, PCSK7, PCYOX1, PDCD10, PDE8A, PDIA6, PDLIM5, PDPK1, PDS5A, PDS5B, PDXP, PDZD8, PER2, PER3, PEX1, PEX10, PEX26, PGAM1, PGAP1, PGM2, PHACTR4, PHC3, PHF13, PHF2, PHF3, PHF8, PHKB, PHLDB2, PHLPP2, PHRF1, PI4KA, PIAS1, PIBF1, PIEZO2, PIGA, PIGB, PIGK, PIGN, PIGO, PIGW, PIK3C2A, PIK3CA, PIK3CB, PIK3R1, PIK3R4, PIKFYVE, PIP4K2C, PJA2, PKD2, PKDREJ, PKN2, PKP2, PLA2G12A, PLAA, PLEKHA1, PLEKHA3, PLEKHA5, PLEKHA6, PLEKHA7, PLEKHM3, PLPP3, PLS1, PLSCR4, PMM2, PMS2, PNPLA5, PNPLA8, PNPT1, POC1B, POFUT1, POGLUT1, POLG, POLH, POLI, POLK, POLR1B, POLR1F, POLR2A, POLR2B, POM121, POMK, POT1, PPARGC1B, PPFIA1, PPIG, PPIP5K2, PPL, PPM1A, PPM1B, PPM1D, PPM1L, PPP1R12A, PPP1R15B, PPP1R21, PPP1R26, PPP4R3A, PPP4R3B, PPTC7, PREPL, PRKAA1, PRKACB, PRKAR1A, PRKAR2A, PRKCE, PRKD3, PRMT5, PRMT9, PROX1, PRPS2, PRRC1, PRRG1, PRRG4, PRSS51, PRSS53, PSD3, PSMA6, PSMC1, PSMD5, PTAR1, PTER, PTPN1, PTPN11, PTPN21, PTPN4, PTPN9, PTPRF, PTPRG, PTPRJ, PTPRK, PUM1, PURA, PXK, QKI, QNG1, QTRT2, R3HDM2, RAB10, RAB11FIP1, RAB11FIP2, RAB18, RAB23, RAB2B, RAB30, RAB33B, RAB43, RABGAP1, RAD23B, RAD50, RAI14, RALBP1, RALGAPA1, RALGAPA2, RANBP2, RANBP6, RANBP9, RAP2C, RAPGEF1, RAPGEF2, RAPGEF6, RAPH1, RASA1, RASA2, RB1, RBAK, RBBP6, RBBP9, RBFOX2, RBL2, RBM18, RBM41, RBM43, RBM46, RBMXL1, RC3H2, RCBTB1, RCHY1, RCOR1, RDX, RECQL, REEP3, REL, RELCH, RELL1, RESF1, REST, REV1, REV3L, RFFL, RFK, RGPD8, RHOBTB3, RHOT1, RIC1, RICTOR, RIF1, RIMOC1, RINT1, RIPK4, RLF, RLIM, RMND5A, RNASEL, RNF11, RNF111, RNF123, RNF125, RNF13, RNF138, RNF141, RNF144B, RNF168, RNF169, RNF19A, RNF20, RNF31, RNF38, RNF4, RNF40, RNF6, RNFT1, RO60, ROCK1, ROS1, RP2, RPGR, RPRD1B, RPS6KA3, RPS6KA5, RPS6KB1, RREB1, RRN3, RSBN1, RSBN1L, RSF1, RSPRY1, RTEL1, RTTN, RUFY3, RUSF1, RYBP, SACM1L, SAMD8, SATB2, SAV1, SBF2, SCAF11, SCAF4, SCAF8, SCAI, SCAMP1, SCAPER, SCARB2, SCN2A, SCN8A, SCN9A, SCOC, SCRN3, SCYL2, SDAD1, SDR39U1, SEC22B, SEC23A, SEC23B, SEC23IP, SEC24A, SEC24B, SEC24C, SEC24D, SEC31A, SECISBP2L, SEL1L, SENP2, SENP6, SENP7, SEPTIN10, SERINC3, SERINC5, SERTAD2, SETD2, SETD7, SETDB2, SETX, SF3A1, SF3B1, SF3B3, SFMBT1, SGMS1, SGMS2, SH3BP5, SH3D19, SHANK2, SHISA6, SHOC2, SHPRH, SIGLEC15, SIKE1, SIN3A, SIPA1L1, SIRT1, SKI, SKIC3, SLAIN2, SLC10A7, SLC11A2, SLC12A6, SLC24A1, SLC25A40, SLC25A43, SLC25A46, SLC2A13, SLC30A7, SLC31A2, SLC33A1, SLC35A3, SLC35A5, SLC35B3, SLC35E1, SLC35E2B, SLC35F5, SLC38A2, SLC39A9, SLC40A1, SLC4A4, SLC5A3, SLC67A2, SLC71A1, SLC7A6OS, SLC9A6, SLFNL1, SLK, SLMAP, SMAD1, SMAD4, SMARCA2, SMARCAD1, SMARCC2, SMC1A, SMC5, SMG1, SMG6, SMG8, SMURF1, SNAP23, SNAPC3, SNED1, SNRNP48, SNX1, SNX10, SNX13, SNX18, SNX19, SNX2, SNX25, SNX4, SNX6, SOCS4, SOCS6, SON, SORBS1, SOS1, SOS2, SOWAHB, SP2, SP3, SPAG9, SPATA13, SPATA31H1, SPATA46, SPCS3, SPEN, SPG11, SPHK2, SPIN1, SPNS1, SPOPL, SPRED2, SPSB3, SPTBN1, SPTLC1, SPTY2D1, SRBD1, SRFBP1, SRGAP2B, SRGAP2C, SRP54, SRP72, SRPK2, SRRM1, SRRM2, SSH1, SSX2IP, STAG1, STAG2, STAM, STAM2, STARD4, STAU1, STIM1, STK24, STOX2, STRN, STRN3, STT3B, STX17, STXBP3, SUCLA2, SUN2, SUSD6, SYDE2, SYNE2, SYNJ1, SYNJ2BP, SYNRG, SYPL1, SYT15B, SZT2, TAB3, TACC2, TAF1, TAF9B, TANK, TAOK1, TAOK3, TASOR2, TAX1BP1, TBC1D14, TBC1D15, TBC1D23, TBC1D4, TBC1D5, TBC1D8, TBC1D8B, TBC1D9B, TBCCD1, TBCEL, TBCK, TCAF1, TCF12, TCF7L2, TCP11L2, TEAD1, TECPR2, TEKTIP1, TENM1, TENM2, TENT4A, TET2, TEX2, TFAM, TFIP11, TGFBR2, TGOLN2, THAP10, THAP6, THTPA, THUMPD1, TIFA, TIMM23B, TIMP3, TIPARP, TIRAP, TJP1, TJP2, TLK1, TLR3, TM2D1, TM7SF3, TM9SF1, TMED10, TMED7, TMED8, TMEM106B, TMEM131, TMEM161B, TMEM167A, TMEM170A, TMEM182, TMEM184C, TMEM209, TMEM232, TMEM33, TMEM35B, TMF1, TMOD3, TMTC3, TMTC4, TMX1, TMX4, TNFRSF10A, TNFRSF10B, TNFRSF10D, TNKS, TNKS2, TNPO1, TNPO3, TNRC6A, TNRC6B, TNS3, TOB2, TOGARAM1, TOM1L1, TOP1, TOP2B, TOPORS, TP53BP1, TPP1, TPP2, TRAF6, TRAF7, TRAK1, TRAP1, TRAPPC10, TRAPPC11, TRAPPC13, TRAPPC8, TRHDE, TRIM2, TRIM23, TRIM33, TRIM35, TRIM4, TRIM44, TRIM68, TRIP11, TRMT10A, TRMT1L, TRMT61B, TRPM7, TRRAP, TRUB1, TSC22D2, TSHZ1, TSTD2, TTBK2, TTC17, TTC21B, TTC33, TTC5, TTC8, TTI2, TTLL7, TTN, TUBGCP3, TUBGCP4, TUBGCP5, TUT4, TVP23B, TWF1, TXLNG, TXNDC16, TXNDC5, TYW3, UBA6, UBAP1, UBE2H, UBE2K, UBE2V1, UBE3A, UBE3C, UBE4A, UBE4B, UBFD1, UBL3, UBP1, UBQLN1, UBQLN2, UBR1, UBR2, UBR3, UBR4, UBR7, UBXN4, UEVLD, UFM1, UGT1A6, UGT2A3, UMAD1, UNC13B, UPF2, UPRT, URB1, USF3, USO1, USP10, USP12, USP13, USP16, USP25, USP28, USP31, USP32, USP33, USP34, USP37, USP38, USP42, USP45, USP46, USP47, USP53, USP6NL, USP8, USP9X, USPL1, UTP14C, UVRAG, VAMP7, VGLL4, VHL, VKORC1L1, VPS13A, VPS13C, VPS13D, VPS35, VPS36, VPS37A, VPS41, VPS4B, VPS50, VPS52, VRK2, VWA8, WAPL, WASHC4, WASL, WBP11, WBP4, WDFY1, WDFY3, WDPCP, WDR11, WDR19, WDR3, WDR31, WDR35, WDR36, WDR37, WDR43, WDR44, WDR47, WDR7, WDR82, WDTC1, WEE1, WIPI1, WNK1, WNT3, WNT5A, WRN, WWC2, XIAP, XPC, XPO4, XPO7, XRN1, XRN2, XRRA1, YAP1, YES1, YLPM1, YME1L1, YPEL2, YPEL5, YTHDC2, YWHAG, YY2, ZBED3, ZBED6, ZBTB1, ZBTB11, ZBTB2, ZBTB20, ZBTB21, ZBTB38, ZBTB43, ZBTB44, ZBTB6, ZC3H12C, ZC3H13, ZC3H14, ZC3H6, ZC3H7A, ZC3H7B, ZC3HAV1, ZCCHC14, ZCCHC2, ZDHHC17, ZDHHC20, ZDHHC21, ZDHHC6, ZEB1, ZFAND3, ZFAND4, ZFHX3, ZFHX4, ZFP91, ZFR, ZFX, ZFYVE1, ZFYVE16, ZFYVE9, ZKSCAN1, ZMAT1, ZMPSTE24, ZMYM4, ZMYND11, ZNF106, ZNF132, ZNF136, ZNF140, ZNF141, ZNF148, ZNF155, ZNF175, ZNF181, ZNF197, ZNF214, ZNF217, ZNF23, ZNF236, ZNF24, ZNF254, ZNF268, ZNF274, ZNF275, ZNF280D, ZNF319, ZNF322, ZNF326, ZNF33B, ZNF367, ZNF384, ZNF395, ZNF396, ZNF407, ZNF41, ZNF425, ZNF429, ZNF441, ZNF460, ZNF507, ZNF510, ZNF558, ZNF561, ZNF592, ZNF595, ZNF596, ZNF609, ZNF619, ZNF627, ZNF644, ZNF654, ZNF655, ZNF658, ZNF680, ZNF689, ZNF697, ZNF699, ZNF721, ZNF75D, ZNF770, ZNF776, ZNF777, ZNF800, ZNF81, ZNF830, ZNF839, ZNF844, ZNHIT6, ZRANB1, ZRANB3, ZSCAN21, ZSWIM8, ZXDA, ZXDB, ZXDC, ZYG11B, ZZZ3
Column: Table2.xlsx-Table_S2-1-Unnamed_16

Genes (1850): AASDH, AASDHPPT, ABCA1, ABCA2, ABCD3, ABCE1, ABHD12B, ABHD13, ABHD16A, ABHD17B, ABHD18, ABHD2, ABHD5, ABLIM1, ABRAXAS1, ABTB2, ACAP2, ACBD5, ACER2, ACO2, ACTR2, ACVR1, ACVR1B, ACVR2A, ADAM10, ADAM17, ADAMTSL3, ADAT1, ADD3, ADGRG6, AEBP2, AFDN, AFF1, AFG2A, AFG3L2, AGK, AGO3, AGO4, AGPAT5, AGPS, AHCYL1, AHCYL2, AHI1, AHNAK, AIRIM, AJUBA, AK7, AKAP11, AKAP13, AKAP6, AKAP9, AKIRIN1, ALG10B, ALG11, ALG12, ALG2, ALS2, AMIGO1, AMMECR1, AMN1, ANKEF1, ANKFY1, ANKIB1, ANKMY2, ANKRA2, ANKRD11, ANKRD12, ANKRD13C, ANKRD17, ANKRD28, ANKRD42, ANKRD50, ANKS1A, ANO6, AP1AR, AP1G1, AP3M1, AP4E1, AP5M1, APAF1, APBB2, APC, APC2, APLF, APLP2, APOOL, APPBP2, APPL1, APPL2, AQR, ARB2A, ARCN1, AREL1, ARFGAP3, ARFGEF2, ARFIP1, ARHGAP12, ARHGAP21, ARHGAP26, ARHGAP29, ARHGAP32, ARHGAP42, ARHGAP5, ARHGEF12, ARHGEF18, ARHGEF7, ARHGEF9, ARID1A, ARID1B, ARID4A, ARIH1, ARL13B, ARL2BP, ARL5A, ARL5B, ARMCX5, ARNT, ARPP19, ARRDC3, ARSK, AS3MT, ASAP2, ASB7, ASCC3, ASH2L, ASXL2, ATAD1, ATAD2B, ATE1, ATF1, ATF2, ATF7, ATG14, ATG2B, ATL2, ATL3, ATM, ATMIN, ATOSA, ATP11A, ATP11B, ATP11C, ATP13A3, ATP2A2, ATP2C1, ATP6V0C, ATP6V1A, ATP7B, ATP8B1, ATP9B, ATR, ATRN, ATRX, ATXN1, ATXN1L, ATXN7, ATXN7L3B, AVIL, AZI2, B3GALNT2, B3GALT9, B3GLCT, BACE1, BACH1, BAG4, BAHD1, BAZ1B, BAZ2B, BBS10, BBS2, BBS4, BBS9, BBX, BCKDHA, BCL2L11, BCL2L2, BCL6, BCL9L, BCOR, BDP1, BECN1, BEND7, BHLHA15, BICRAL, BIRC2, BIRC6, BIVM, BLTP1, BLTP3B, BMAL1, BMI1, BMPR2, BNIP2, BOD1L1, BPTF, BRAF, BRCC3, BRD1, BRD10, BRD2, BRD3, BRF2, BRPF3, BRWD1, BRWD3, BSCL2, BTAF1, BTBD7, BTRC, BZW1, C10orf67, C11orf58, C1GALT1, C1QL3, C1orf226, C2orf69, C5orf15, C5orf22, C5orf24, C9orf72, CACNB2, CADPS2, CALCOCO1, CALD1, CAMK2D, CAMKK2, CAMSAP1, CAND1, CANX, CAPN3, CAPN7, CAPS2, CARF, CARM1, CARNMT1, CASD1, CASK, CASP8AP2, CAST, CASTOR2, CASZ1, CBLL1, CCDC117, CCDC121, CCDC122, CCDC126, CCDC144A, CCDC158, CCDC171, CCDC186, CCDC47, CCDC50, CCDC82, CCDC85C, CCDC87, CCDC91, CCNB3, CCNK, CCNL1, CCNT2, CCNYL1, CCP110, CCSER2, CDC42BPA, CDC42BPB, CDC5L, CDC73, CDK12, CDK13, CDK14, CDK17, CDK8, CDKL5, CDKN2AIP, CDON, CEBPZ, CELSR2, CEMIP2, CENPC, CEP104, CEP120, CEP44, CEP57, CEP70, CEP76, CEPT1, CERS2, CERT1, CFAP20DC, CFAP263, CFAP418, CFAP69, CFAP91, CFAP97, CHAC2, CHAMP1, CHD1, CHD2, CHD6, CHD9, CHERP, CHM, CHMP1B, CHMP2B, CHMP5, CHUK, CHURC1, CIPC, CLASP1, CLASP2, CLCC1, CLCN3, CLCN4, CLCN6, CLDN16, CLDND1, CLINT1, CLIP1, CLK4, CLOCK, CLTC, CMTR1, CMTR2, CNEP1R1, CNN3, CNOT1, CNOT7, COG3, COG5, COG6, COMMD10, COPB1, COX11, CPEB2, CPEB4, CPNE8, CPOX, CREBBP, CREBL2, CREBRF, CREBZF, CRKL, CRY1, CRYBG3, CSDE1, CSGALNACT2, CSNK1A1, CSNK1G3, CSTF2T, CTBS, CTNNB1, CTNND1, CTR9, CUL3, CUL4A, CUL5, CWC22, CWF19L2, CYB561A3, CYB5D1, CYB5R4, CYP27C1, CYP2U1, CYP51A1, DAAM2, DAG1, DARS1, DCAF10, DCAF12, DCAF17, DCAF5, DCBLD2, DCLRE1A, DCP1A, DCT, DCTN4, DCUN1D1, DCUN1D4, DDHD2, DDX18, DDX21, DDX3X, DDX5, DENND11, DENND1C, DENND2B, DENND4A, DENND4C, DENND5B, DET1, DHFR, DHFR2, DHX15, DHX29, DHX36, DHX38, DHX40, DIABLO, DIAPH2, DICER1, DIP2B, DIPK2A, DIS3, DIS3L, DIXDC1, DLAT, DLG1, DMD, DMXL1, DNAAF2, DNAH11, DNAJB14, DNAJB4, DNAJC11, DNAJC13, DNAJC14, DNAJC24, DNAJC27, DNAJC3, DNASE1L1, DOCK1, DOCK4, DOCK5, DOCK7, DOCK9, DOP1A, DOP1B, DPH1, DPY19L1, DPYD, DSP, DST, DTWD2, DUSP19, DYNC1I2, DYNC1LI2, DYNC2I1, DYRK1A, EAF1, EBLN2, ECPAS, EDAR, EDC4, EDEM1, EEA1, EEF1AKMT3, EEF2K, EFCAB13, EFCAB14, EFL1, EGFR, EHBP1, EHMT1, EIF1AX, EIF2AK2, EIF2AK3, EIF2AK4, EIF3A, EIF3C, EIF3L, EIF4A2, EIF4E, EIF4G2, EIF4G3, ELF1, ELF2, ELK1, ELMO2, ELOVL5, EML4, EML5, EMSY, ENAM, ENOX2, ENPP4, ENTPD4, ENTPD7, EP300, EPB41, EPB41L5, EPC2, EPG5, EPM2AIP1, EPS15, EPS8, ERAP1, ERBIN, ERC1, ERCC4, ERCC6, ERCC6L2, ERF, ERI2, ERLEC1, ERLIN2, ERN1, ESF1, ESYT2, ETNK1, ETV1, EVI5, EXD2, EXOC2, EXOC5, EXOC7, FAM107B, FAM114A2, FAM120C, FAM133B, FAM135A, FAM13B, FAM13C, FAM149B1, FAM161A, FAM161B, FAM199X, FAM221A, FAM76B, FAN1, FARP1, FARP2, FASTKD5, FAT1, FBH1, FBXL14, FBXL17, FBXL20, FBXL3, FBXO11, FBXO28, FBXO3, FBXO30, FBXO34, FBXO36, FBXO38, FBXO8, FBXW11, FBXW2, FCF1, FCHO2, FEM1A, FEM1B, FEM1C, FER, FERMT2, FGD4, FHIP2A, FKBP14, FKBP5, FKTN, FLG, FLNB, FMR1, FN1, FNDC3A, FNDC3B, FNIP1, FNIP2, FOXJ2, FOXJ3, FOXN2, FOXO3, FOXO4, FPGT, FRK, FRMD4B, FRRS1, FRS2, FRY, FRYL, FTO, FUBP3, FYCO1, FYTTD1, FZD5, G3BP1, G3BP2, GAB1, GABPA, GALK2, GALNT1, GALNT11, GALNT4, GANC, GARNL3, GARRE1, GART, GATA4, GBE1, GBF1, GCC2, GCLM, GCNT4, GDAP2, GEMIN5, GFM1, GFPT1, GLCCI1, GLCE, GLUD2, GLYR1, GMCL1, GMFB, GNA13, GNAQ, GNG10, GNL3L, GOLGA1, GOLGA2, GOLGA4, GOLGA5, GOLGA6A, GOLGA6B, GOLGA8M, GOLGA8N, GOLGB1, GOLIM4, GOLM2, GOLPH3, GPALPP1, GPATCH2L, GPATCH8, GPBP1L1, GPR146, GPR17, GPR37, GPR75, GPRASP2, GPRASP3, GRAMD2B, GRHL1, GSAP, GSE1, GTF2A1, GTF2H2C, GTF2H3, GTF2I, GTF3C4, GUCA1B, GXYLT1, HACD2, HACE1, HBP1, HCFC2, HDHD2, HEATR5A, HEATR5B, HECTD1, HELZ, HERC1, HERC2, HERC3, HERC4, HFE, HGSNAT, HIP1, HIPK1, HIPK2, HIPK3, HIVEP1, HIVEP2, HLCS, HMG20A, HNF1A, HNF4G, HNRNPF, HNRNPH2, HOOK1, HP1BP3, HPS5, HS2ST1, HSPA13, HSPA4L, HTATSF1, HUWE1, HYCC1, HYCC2, HYOU1, ICE1, ICE2, IDE, IDH3A, IFT70A, IFT74, IGF2R, IKBKG, IKZF5, IL1R1, IL6ST, ILK, IMPACT, INHBC, INIP, INO80D, INPP5B, INTS2, INTS6, INVS, IPMK, IPO7, IPO8, IPPK, IRAK2, IREB2, IRF2, ISM1, ITCH, ITFG1, ITGB1, ITGB3, ITPRID2, ITPRIPL2, ITSN1, ITSN2, JADE3, JAK1, JKAMP, JMJD1C, JMY, KALRN, KANK1, KANSL1L, KAT2B, KAT5, KAT6A, KAT6B, KATNAL1, KBTBD4, KBTBD7, KCNT2, KCTD18, KCTD20, KCTD9, KDM1B, KDM2A, KDM2B, KDM4A, KDM5A, KDM6A, KDM7A, KHNYN, KIAA0232, KIAA0586, KIAA0825, KIAA1143, KIAA1958, KIDINS220, KIF13A, KIF13B, KIF16B, KIF1B, KIF21A, KIF3B, KIFBP, KLF11, KLF13, KLF3, KLF6, KLHDC1, KLHDC2, KLHDC7A, KLHL11, KLHL13, KLHL15, KLHL2, KLHL24, KLHL27, KLHL28, KLHL34, KLHL7, KLHL8, KLHL9, KLLN, KMT2C, KMT2E, KMT5B, KPNA1, KPNA3, KPNA6, KRABD5, KRAS, KRCC1, KRIT1, KTN1, L2HGDH, L3MBTL4, LAMTOR3, LANCL1, LARGE1, LARP1B, LARP7, LARS2, LATS1, LATS2, LCMT2, LDAH, LDLR, LEMD3, LEPROT, LGR4, LHX9, LIG4, LIMD1, LIMS1, LIN52, LIN54, LMAN1, LMBR1, LMBRD2, LMLN, LMO7, LMTK2, LNPEP, LNPK, LNX1, LNX2, LONRF3, LPCAT3, LPP, LRBA, LRCH1, LRCH4, LRIF1, LRIG1, LRP6, LRPPRC, LRRC31, LRRC40, LRRC58, LRRC8A, LRRC8E, LRRCC1, LRRFIP1, LRRIQ3, LRRK2, LTB4R, LTB4R2, LTN1, LYSMD3, LYST, LZTFL1, M6PR, MACF1, MAFK, MAGI1, MAGI3, MAGT1, MAK16, MALT1, MAML3, MAN1A2, MAN2A1, MAN2A2, MAN2C1, MANEA, MAP2K1, MAP3K14, MAP3K2, MAP3K21, MAP3K3, MAP4K5, MAPK1, MAPK14, MAPK6, MAPK8, MARCHF5, MARCHF6, MARCHF7, MARF1, MARS2, MAT2A, MATCAP2, MATR3, MBD5, MBIP, MBLAC2, MBNL1, MBNL2, MBOAT1, MBTD1, MBTPS1, MBTPS2, MCFD2, MCM3AP, MCM9, MCMBP, MDM2, MED1, MED13, MED13L, MED14, MED17, MED21, MED23, MEF2A, MEGF9, MEI4, METAP1, METTL14, MFAP3, MFSD1, MFSD8, MGAT2, MGRN1, MIB1, MICAL3, MICU2, MICU3, MID2, MIDEAS, MIEF1, MIER1, MIER3, MIGA1, MIMS1, MINDY2, MINDY3, MIOS, MKLN1, MLLT10, MOB1A, MOB1B, MON2, MORC3, MORF4L2, MOSPD2, MPHOSPH8, MPHOSPH9, MPPE1, MPZL2, MRI1, MRTFB, MTAP, MTF1, MTM1, MTMR1, MTMR12, MTMR6, MTOR, MTPN, MTRF1, MTRR, MTUS1, MTX3, MYCBP2, MYLK, MYLK4, MYO18A, MYO5B, MYO9A, MYSM1, N4BP2, N4BP2L2, NAA15, NAA30, NAA35, NAB1, NAF1, NAPEPLD, NARS1, NATD1, NAV2, NBEAL1, NBPF1, NBPF10, NBPF12, NBPF26, NBPF3, NBPF9, NCK1, NCKAP1, NCOA1, NCOA4, NDEL1, NDFIP2, NDUFS1, NECAP1, NECTIN3, NEDD4, NEK1, NEK4, NEK7, NEK9, NEMF, NET1, NF1, NFAT5, NFATC3, NFE2L1, NFE2L2, NGRN, NHEJ1, NHLRC2, NHLRC3, NID1, NIPA1, NIPA2, NIPAL1, NIPBL, NNAT, NNT, NOAZFP, NOC3L, NOLC1, NOM1, NOMO2, NOMO3, NOS1AP, NOTCH2, NPAT, NPTN, NR1D2, NR2C2, NR3C1, NR3C2, NRIP1, NSD3, NT5C2, NTN3, NUDT21, NUFIP2, NUMA1, NUMB, NUP153, NUP160, NUP54, NUP58, NUP98, NUTM2D, NXT2, OCLN, OGDH, ONECUT1, OPA1, OPN3, OR2A7, OSBP, OSBPL11, OSBPL8, OTUD4, OXR1, OXSR1, P2RX7, PABIR1, PABIR3, PACSIN2, PADI1, PAIP1, PAK2, PALM2AKAP2, PALS1, PAN2, PANK3, PAQR3, PARP3, PARP4, PATJ, PATL1, PAWR, PBRM1, PCBP1, PCDHGA2, PCDHGA3, PCDHGA9, PCDHGB2, PCDHGB3, PCDHGB4, PCDHGB5, PCF11, PCM1, PCMTD2, PCNX1, PCNX4, PCSK6, PCSK7, PCYOX1, PDCD10, PDE8A, PDIA6, PDLIM5, PDPK1, PDS5A, PDS5B, PDXP, PDZD8, PER2, PER3, PEX1, PEX10, PEX26, PGAM1, PGAP1, PGM2, PHACTR4, PHC3, PHF13, PHF2, PHF3, PHF8, PHKB, PHLDB2, PHLPP2, PHRF1, PI4KA, PIAS1, PIBF1, PIEZO2, PIGA, PIGB, PIGK, PIGN, PIGO, PIGW, PIK3C2A, PIK3CA, PIK3CB, PIK3R1, PIK3R4, PIKFYVE, PIP4K2C, PJA2, PKD2, PKDREJ, PKN2, PKP2, PLA2G12A, PLAA, PLEKHA1, PLEKHA3, PLEKHA5, PLEKHA6, PLEKHA7, PLEKHM3, PLPP3, PLS1, PLSCR4, PMM2, PMS2, PNPLA5, PNPLA8, PNPT1, POC1B, POFUT1, POGLUT1, POLG, POLH, POLI, POLK, POLR1B, POLR1F, POLR2A, POLR2B, POM121, POMK, POT1, PPARGC1B, PPFIA1, PPIG, PPIP5K2, PPL, PPM1A, PPM1B, PPM1D, PPM1L, PPP1R12A, PPP1R15B, PPP1R21, PPP1R26, PPP4R3A, PPP4R3B, PPTC7, PREPL, PRKAA1, PRKACB, PRKAR1A, PRKAR2A, PRKCE, PRKD3, PRMT5, PRMT9, PROX1, PRPS2, PRRC1, PRRG1, PRRG4, PRSS51, PRSS53, PSD3, PSMA6, PSMC1, PSMD5, PTAR1, PTER, PTPN1, PTPN11, PTPN21, PTPN4, PTPN9, PTPRF, PTPRG, PTPRJ, PTPRK, PUM1, PURA, PXK, QKI, QNG1, QTRT2, R3HDM2, RAB10, RAB11FIP1, RAB11FIP2, RAB18, RAB23, RAB2B, RAB30, RAB33B, RAB43, RABGAP1, RAD23B, RAD50, RAI14, RALBP1, RALGAPA1, RALGAPA2, RANBP2, RANBP6, RANBP9, RAP2C, RAPGEF1, RAPGEF2, RAPGEF6, RAPH1, RASA1, RASA2, RB1, RBAK, RBBP6, RBBP9, RBFOX2, RBL2, RBM18, RBM41, RBM43, RBM46, RBMXL1, RC3H2, RCBTB1, RCHY1, RCOR1, RDX, RECQL, REEP3, REL, RELCH, RELL1, RESF1, REST, REV1, REV3L, RFFL, RFK, RGPD8, RHOBTB3, RHOT1, RIC1, RICTOR, RIF1, RIMOC1, RINT1, RIPK4, RLF, RLIM, RMND5A, RNASEL, RNF11, RNF111, RNF123, RNF125, RNF13, RNF138, RNF141, RNF144B, RNF168, RNF169, RNF19A, RNF20, RNF31, RNF38, RNF4, RNF40, RNF6, RNFT1, RO60, ROCK1, ROS1, RP2, RPGR, RPRD1B, RPS6KA3, RPS6KA5, RPS6KB1, RREB1, RRN3, RSBN1, RSBN1L, RSF1, RSPRY1, RTEL1, RTTN, RUFY3, RUSF1, RYBP, SACM1L, SAMD8, SATB2, SAV1, SBF2, SCAF11, SCAF4, SCAF8, SCAI, SCAMP1, SCAPER, SCARB2, SCN2A, SCN8A, SCN9A, SCOC, SCRN3, SCYL2, SDAD1, SDR39U1, SEC22B, SEC23A, SEC23B, SEC23IP, SEC24A, SEC24B, SEC24C, SEC24D, SEC31A, SECISBP2L, SEL1L, SENP2, SENP6, SENP7, SEPTIN10, SERINC3, SERINC5, SERTAD2, SETD2, SETD7, SETDB2, SETX, SF3A1, SF3B1, SF3B3, SFMBT1, SGMS1, SGMS2, SH3BP5, SH3D19, SHANK2, SHISA6, SHOC2, SHPRH, SIGLEC15, SIKE1, SIN3A, SIPA1L1, SIRT1, SKI, SKIC3, SLAIN2, SLC10A7, SLC11A2, SLC12A6, SLC24A1, SLC25A40, SLC25A43, SLC25A46, SLC2A13, SLC30A7, SLC31A2, SLC33A1, SLC35A3, SLC35A5, SLC35B3, SLC35E1, SLC35E2B, SLC35F5, SLC38A2, SLC39A9, SLC40A1, SLC4A4, SLC5A3, SLC67A2, SLC71A1, SLC7A6OS, SLC9A6, SLFNL1, SLK, SLMAP, SMAD1, SMAD4, SMARCA2, SMARCAD1, SMARCC2, SMC1A, SMC5, SMG1, SMG6, SMG8, SMURF1, SNAP23, SNAPC3, SNED1, SNRNP48, SNX1, SNX10, SNX13, SNX18, SNX19, SNX2, SNX25, SNX4, SNX6, SOCS4, SOCS6, SON, SORBS1, SOS1, SOS2, SOWAHB, SP2, SP3, SPAG9, SPATA13, SPATA31H1, SPATA46, SPCS3, SPEN, SPG11, SPHK2, SPIN1, SPNS1, SPOPL, SPRED2, SPSB3, SPTBN1, SPTLC1, SPTY2D1, SRBD1, SRFBP1, SRGAP2B, SRGAP2C, SRP54, SRP72, SRPK2, SRRM1, SRRM2, SSH1, SSX2IP, STAG1, STAG2, STAM, STAM2, STARD4, STAU1, STIM1, STK24, STOX2, STRN, STRN3, STT3B, STX17, STXBP3, SUCLA2, SUN2, SUSD6, SYDE2, SYNE2, SYNJ1, SYNJ2BP, SYNRG, SYPL1, SZT2, TAB3, TACC2, TAF1, TAF9B, TANK, TAOK1, TAOK3, TASOR2, TAX1BP1, TBC1D14, TBC1D15, TBC1D23, TBC1D4, TBC1D5, TBC1D8, TBC1D8B, TBC1D9B, TBCCD1, TBCEL, TBCK, TCAF1, TCF12, TCF7L2, TCP11L2, TEAD1, TECPR2, TEKTIP1, TENM1, TENM2, TENT4A, TET2, TEX2, TFAM, TFIP11, TGFBR2, TGOLN2, THAP10, THAP6, THTPA, THUMPD1, TIFA, TIMM23B, TIMP3, TIPARP, TIRAP, TJP1, TJP2, TLK1, TLR3, TM2D1, TM7SF3, TM9SF1, TMED10, TMED7, TMED8, TMEM106B, TMEM131, TMEM161B, TMEM167A, TMEM170A, TMEM182, TMEM184C, TMEM209, TMEM232, TMEM33, TMEM35B, TMF1, TMOD3, TMTC3, TMTC4, TMX1, TMX4, TNFRSF10A, TNFRSF10B, TNFRSF10D, TNKS, TNKS2, TNPO1, TNPO3, TNRC6A, TNRC6B, TNS3, TOB2, TOGARAM1, TOM1L1, TOP1, TOP2B, TOPORS, TP53BP1, TPP1, TPP2, TRAF6, TRAF7, TRAK1, TRAP1, TRAPPC10, TRAPPC11, TRAPPC13, TRAPPC8, TRHDE, TRIM2, TRIM23, TRIM33, TRIM35, TRIM4, TRIM44, TRIM68, TRIP11, TRMT10A, TRMT1L, TRMT61B, TRPM7, TRRAP, TRUB1, TSC22D2, TSHZ1, TSTD2, TTBK2, TTC17, TTC21B, TTC33, TTC5, TTC8, TTI2, TTLL7, TTN, TUBGCP3, TUBGCP4, TUBGCP5, TUT4, TVP23B, TWF1, TXLNG, TXNDC16, TXNDC5, TYW3, UBA6, UBAP1, UBE2H, UBE2K, UBE2V1, UBE3A, UBE3C, UBE4A, UBE4B, UBFD1, UBL3, UBP1, UBQLN1, UBQLN2, UBR1, UBR2, UBR3, UBR4, UBR7, UBXN4, UEVLD, UFM1, UGT1A6, UGT2A3, UMAD1, UNC13B, UPF2, UPRT, URB1, USF3, USO1, USP10, USP12, USP13, USP16, USP25, USP28, USP31, USP32, USP33, USP34, USP37, USP38, USP42, USP45, USP46, USP47, USP53, USP6NL, USP8, USP9X, USPL1, UTP14C, UVRAG, VAMP7, VGLL4, VHL, VKORC1L1, VPS13A, VPS13C, VPS13D, VPS35, VPS36, VPS37A, VPS41, VPS4B, VPS50, VPS52, VRK2, VWA8, WAPL, WASHC4, WASL, WBP11, WBP4, WDFY1, WDFY3, WDPCP, WDR11, WDR19, WDR3, WDR31, WDR35, WDR36, WDR37, WDR43, WDR44, WDR47, WDR7, WDR82, WDTC1, WEE1, WIPI1, WNK1, WNT3, WNT5A, WRN, WWC2, XIAP, XPC, XPO4, XPO7, XRN1, XRN2, XRRA1, YAP1, YES1, YLPM1, YME1L1, YPEL2, YPEL5, YTHDC2, YWHAG, YY2, ZBED3, ZBED6, ZBTB1, ZBTB11, ZBTB2, ZBTB20, ZBTB21, ZBTB38, ZBTB43, ZBTB44, ZBTB6, ZC3H12C, ZC3H13, ZC3H14, ZC3H6, ZC3H7A, ZC3H7B, ZC3HAV1, ZCCHC14, ZCCHC2, ZDHHC17, ZDHHC20, ZDHHC21, ZDHHC6, ZEB1, ZFAND3, ZFAND4, ZFHX3, ZFHX4, ZFP91, ZFR, ZFX, ZFYVE1, ZFYVE16, ZFYVE9, ZKSCAN1, ZMAT1, ZMPSTE24, ZMYM4, ZMYND11, ZNF106, ZNF132, ZNF136, ZNF140, ZNF141, ZNF148, ZNF155, ZNF175, ZNF181, ZNF197, ZNF214, ZNF217, ZNF23, ZNF236, ZNF24, ZNF254, ZNF268, ZNF274, ZNF275, ZNF280D, ZNF319, ZNF322, ZNF326, ZNF33B, ZNF367, ZNF384, ZNF395, ZNF396, ZNF407, ZNF41, ZNF425, ZNF429, ZNF441, ZNF460, ZNF507, ZNF510, ZNF558, ZNF561, ZNF592, ZNF595, ZNF596, ZNF609, ZNF619, ZNF627, ZNF644, ZNF654, ZNF655, ZNF658, ZNF680, ZNF689, ZNF697, ZNF699, ZNF721, ZNF75D, ZNF770, ZNF776, ZNF777, ZNF800, ZNF81, ZNF830, ZNF839, ZNF844, ZNHIT6, ZRANB1, ZRANB3, ZSCAN21, ZSWIM8, ZXDA, ZXDB, ZXDC, ZYG11B, ZZZ3
Column: Table2.xlsx-Table_S2-1-Unnamed_17

Genes (63): ACVRL1, ADAMTS7, ALDH1L2, C3orf70, CCDC102B, CD200, CD248, CD34, CDH11, CDH13, COL15A1, COL4A1, COL4A2, CPXM1, CSPG4, DCLK1, DIPK2B, DLL4, EBF1, EBF2, ENTPD1, FAP, FMNL3, GABRD, GJC1, JAG1, KCNE3, KCNN3, LAMA4, LOXL2, LZTS1, MAP1A, MAP1B, MCAM, MYOF, NAV1, NOTCH3, NRIP2, OLFML2A, OLFML2B, OR51E1, PALD1, PCDH17, PDGFRB, PLCL1, PLEKHG5, PLVAP, PODXL, POSTN, PRR16, PRRG3, PXDNL, RASD2, RASGRF2, RFX8, RGMA, RGS5, SEMA3F, SEMA5B, SPARC, THY1, TRPC6, VCAN
Column: Table2.xlsx-Table_S2-1-Unnamed_18; Table2.xlsx-Table_S2-1-Unnamed_19

Paper: PMC11649653 (part 8 of 19)
